Paper: PMC6062655
Source: Rummagene, which extracts columns of genes from supplementary tables. Genes are given as human symbols even where the study used another organism, and not in the table's order.

Column: fgene-09-00264.nxml--Unnamed_7
Caption: sweep regions are common to all domestic chicken and the red junglefowl. They include ~**2**  Candidate selection sweep regions shared between/among populationsGenes–5S_rRNAgga-mir-1803KCNQ3HMGN3RIMS1TACR3LCORLGTF2A1, TSHRC14orf37KCNMA1COL5A2BAZ2BNAA20, Mar-07TYW3GK5PLOD2JPT1, SLC16A5, ARMC7ANTXR1, BMP10, ARHGAP25, GKN2PPP2R2A, EBF2STC1LOXL2DUSP26, MAK16, LZTS1, ATP6V1B2, RNF122, TTI2, SLC18A1HPCAL4, TRIT1, MYCLOPTC, PRELP
Genes (14): HMGN3, KCNMA1, BAZ2B, LCORL, LOXL2, TYW3, KCNQ3, COL5A2, ARMH4, TACR3, RIMS1, STC1, GK5, PLOD2
